Paper: PMC11267562
Source: Rummagene, which extracts columns of genes from supplementary tables. Genes are given as human symbols even where the study used another organism, and not in the table's order.

Column: CAM4-13-e70039-s004.docx-0-ABCA13
Genes (127): ACADSB AK7 ALK ANKRD28 ARHGAP6 ARID4A ASB11 ATG4C ATP6V0E1 AXIN1 BCAS1 BLM BRIP1 C22orf23 CACNA1E CASP8 CCDC157 CD274 CDC73 CDK8 CDKN2C CFAP53 CLEC16A COA8 CPS1 CXCL8 CYP2B6 DCHS2 DHFR DMXL1 DOT1L EED ELMOD2 EPG5 ERBB2 ERCC4 ETV4 EZR FAS FGF10 FGF3 FH FMNL2 FOXL2 GABRP GATA3 GNAQ GREM1 GSTM1 HCAR2 HNF4A HSPA4 ICOSLG IGF1R IL7R IRF6 JAK3 KEAP1 KMT2A KTN1 LNPEP MALRD1 MAP3K13 MAPKBP1 MDM2 MEF2B MIA2 MLH1 MRPL19 MTF2 MYADM MYO10 NAMPT NCOA6 NFE2L2 NOTCH1 NR4A3 NSD2 NTRK1 OSBP PALB2 PARP2 PDCD1LG2 PDS5A PIGF PIK3CG PLCG2 PNO1 PPP1R21 PRKCI PTK2 PTPRT RAD50 RAD54L RB1 RFC1 RIPK2 ROS1 RPS6KB1 RUNX1 SDHA SEMA3C SH2D1A SLC13A1 SLC35B1 SLX4 SMO SOX9 STAB2 STRBP SUZ12 TBC1D8B TENT5C TET1 TMEM127 TNFAIP3 TOP1 TRA2A TSHR TXNRD1 UBXN7 USP34 UTY XRCC1 ZBTB40 ZNF2 ZNF91

Column: CAM4-13-e70039-s004.docx-0-ABCA8
Genes (127): ACOT13 AKT1 ALOX12B ANKRD46 AQR ARHGEF12 ARID5B ASH1L ATIC ATP8A1 AXIN2 BCL2 BMPR1A BRMS1L C5orf15 CACNA2D1 CAST CCDC18 CD40 CDCA8 CDKL3 CDO1 CHD1 CLEC9A COP1 CREBBP CTCF CXCR4 CYP2C19 DDR1 DIAPH1 DNAJB1 DNAJC11 DPP6 EGFR EML4 EPHA3 ERBB3 ERG ETV5 FAM149A FANCA FAT1 FGF4 FLCN FMO1 FOXO1 GALNT12 GIPC1 GNAS GRIK2 GSTP1 HDGFL3 HLA-A HOMER1 HSPA5 ID2 IGF2 IMPG1 IRF8 JUN KIAA1210 KMT2C LAMA3 LONRF3 MALT1 MAP3K4 MARK1 MDM4 MEIS1 MLH3 MS4A13 MTHFR MYB MYOD1 NAPG NCOR1 NFKBIA NOTCH2 NRAS NRG1 NSD3 NTRK2 OTOGL PAPOLG PARP3 PDE4D PFKP PIK3C2G PIK3R1 PLEKHA1 POLA1 PPP2R1A PRKDC PTPN11 PURA RAD51 RAF1 RBM10 RIT1 RPF2 RWDD1 SDHAF2 SEMA3E SHQ1 SLC22A2 SLC7A8 SMAD2 SNX6 SPEN STAG2 STT3A SYK TBCD TET2 TMEM132D TNFRSF14 TOP2B TRAF7 TSN U2AF1 UGT1A1 UTS2 XRCC2 ZDHHC17 ZNF280D ZZZ3

Column: CAM4-13-e70039-s004.docx-0-ABCB1
Genes (126): AKT2 ANO1 AR ARHGEF3 ARL13B ASPH ATM ATR AXL BCL2L1 BCR BRAF BRS3 CALD1 CATSPERT CBFB CCND1 CD74 CDH1 CDKN1A CEBPA CHEK1 CHRM3 CNKSR3 CPLANE1 CRKL CTLA4 CYBA CYP2C8 DDR2 DIAPH2 DNMT1 DPYD EIF1AX ENOSF1 EPHA5 ERBB4 ERI1 ETV6 FANCC FBXO11 FGFR1 FLI1 FLOT1 FMR1 FOXP1 GALNT14 GCNA GLI1 GPAT3 GRIN2A GUCY1A2 HERC6 HLA-B HRAS HSPH1 ID3 IKBKE INHBA IRS2 KDM5A KMT2D LATS1 LRP2 MAP2K1 MAP4K3 MARK3 MED12 MEN1 MMP16 MSH2 MTOR MYC MYOM1 NAV1 NEDD4L NFXL1 NOTCH3 NRG4 NTRK3 OTOS PAQR8 PARP8 PDGFB PGBD1 PIK3C3 PIK3R2 PLEKHH2 POLD1 PRDM1 PRPF39 PTPN4 RAB2B RAD51B RALGAPB RBM27 RHOA RNF112 RPRD1A RYBP SANBR SDHB SERTAD4 SHROOM3 SLC25A13 SLC9C2 SMAD3 SOCS1 SPOP STARD4 STYX SYNE2 TBX3 TFDP1 TMEM67 TNFSF13B TP53 TRIM24 TTC1 UBAP2L ULK2 VEGFA WT1 YAP1 ZDHHC20 ZNF283

Column: CAM4-13-e70039-s004.docx-0-ABCC2
Genes (126): ADCY8 AKT3 AMBRA1 APAF1 ARAF ARID1A ARL4A ASXL1 ATP6V0A1 ATRX B2M BCL2L11 BCL6 BRCA1 BTF3 CALM2 CARMIL1 CBL CCND2 CD79A CDK12 CDKN1B CEP120 CHEK2 CNOT8 CRLF2 CTNNB1 CYFIP1 CYP2D6 DDX19B DICER1 DNMT3A DSCAM EIF4E ENSA EPHA7 ERCC1 ERRFI1 EWSR1 FAM161A FANCD2 FBXW7 FGF6 FGFR2 FLT1 FNBP4 FUBP1 GANC GMEB1 GPC4 GSK3B H3-3A HEY1 HLA-C HSD17B11 HTT IDH1 IKZF1 INPP4A ITGAL KDM5C KIF5B KPNA4 LATS2 MAP2K2 MAP4K5 MAX MED12L MET MMP3 MSH3 MTR MYCL MZT2A NBAS NEO1 NKAP NOTCH4 NSD1 NUDT13 P2RY8 PARD6B PAX5 PDGFRA PGR PIK3CA PIK3R3 PLXNC1 POLE PRELID3B PRPF4 PTPRD RABGAP1L RAD51C RAP2B RECQL4 RHOT1 RNF19A RPTOR RYR2 SDHC SETD2 SIMC1 SLC30A5 SLCO1B1 SMAD4 SOD2 SRC STAT3 SUCLG1 TAF15 TECPR2 TGFBR1 TMPRSS15 TNIK TP63 TRIM25 TTN UBE2E3 ULK4 UMPS VHL XIAP YLPM1 ZMYM2 ZNF367

Column: CAM4-13-e70039-s004.docx-0-ABCC9
Genes (126): ABRAXAS1 ADGRG6 ALDH5A1 AMER1 APC ARHGAP26 ARID1B ARL6IP6 ASXL2 ATP6V0A2 AURKA BAP1 BCOR BRCA2 BTG1 C8orf34 CALR CBR3 CCND3 CD79B CDK4 CDKN2A CEP290 CIC COL15A1 CSF1R CTSC CYLD DARS2 DIS3 DNMT3B E2F3 EIF4G3 EP300 EPHB1 ERCC2 ESR1 EXOSC8 FANCF FGF16 FGFR3 FLT3 FUS GATA1 GNA11 GPM6A GSKIP HAUS2 HGF HMCN1 HSD3B1 HYOU1 IDH2 IL10 INPP4B JAK1 KDM6A KIT KPNB1 LEPR LRRC34 MAP2K4 MAPK1 MCL1 MED14 METTL9 MPL MSH6 MTRR MYCN NAB1 NBEAL1 NF1 NKX2-1 NPM1 NT5C2 NUP85 PAK1 PAX3 PBRM1 PDGFRB PGRMC2 PIK3CB PIM1 PMS1 POSTN PREX2 PRKN PTCH1 PTPRJ RAC1 RAD51D RARA REL RIC1 RIGI RNF43 RRM1 SASH1 SDHD SF3B1 SIPA1L2 SLC31A1 SLCO1B3 SMARCA4 SOX17 SRSF3 SRY STK11 SUFU TAOK3 TENM3 TGFBR2 TMPRSS2 TNKS TPH1 TSC1 TTC6 TUBD1 UBE4A UPF2 VSIG10 XPC YWHAE ZMYM4 ZNF711

Column: CAM4-13-e70039-s004.docx-0-ABL1
Genes (127): AGAP1 ALG9 ANAPC7 APOL2 ARHGAP4 ARID2 ARMC5 ATG3 ATP6V0A4 AURKB BARD1 BIRC3 BRD4 BTK CAB39 CARD11 CBR4 CCNE1 CDA CDK6 CDKN2B CFAP221 CHD2 CLASP2 COX18 CSF3R CUL3 CYP19A1 DAXX DEPDC5 DLC1 DOCK11 EBP ELFN1 EPCAM EPYC ERCC3 ETV1 EZH2 FAM184B FANCG FGF19 FGFR4 FLT4 FOXA1 FXR1 GATA2 GNA13 GRB10 GSTA1 H1-2 HAUS6 HNF1A HSPA1B IARS1 IGF1 IL13RA1 IRF4 JAK2 KDR KLF4 KRAS LMO1 LYN MAP3K1 MAPKAP1 MDC1 MED19 MITF MRE11 MTF1 MUTYH MYD88 NAB2 NBN NF2 NLRP7 NR1I3 NTHL1 NUP93 PAK5 PARP1 PDCD1 PDPK1 PHF20 PIK3CD PKHD1 PMS2 PPARG PRKAR1A PTEN PTPRS RAD21 RAD52 RASA1 RET RICTOR ROBO1 RRP1B SCOC SEL1L3 SFXN4 SKA3 SLC34A2 SLIT1 SMARCB1 SOX2 SS18 STMN1 SUGCT TARBP1 TERT TFRC TMEM126B TMTC4 TNRC18 TPM1 TSC2 TXNDC16 UBN2 USP11 USP9Y WDR5 XPO1 ZBBX ZNF195 ZNF805
